Paper: PMC7824814
Source: Rummagene, which extracts columns of genes from supplementary tables. Genes are given as human symbols even where the study used another organism, and not in the table's order.

Column: cells-10-00075.nxml--GRK
Genes (5): CXCR1, CCR7, CCR9, CXCR2, CXCR4
